Paper: PMC13630811
Gene lists read by software from the paper's tables and supplementary files (Rummagene). Names were converted to human gene symbols, whatever the organism studied; row order is not kept.

Column: v1.xml-Table_2-Gene
Genes (13): COL1A1, SPARC, COL5A1, LOX, FN1, COL6A1, COL3A1, COL5A2, LOXL2, BGN, COL1A2, COL8A1, COL10A1

Column: v1.xml-Table_3-Gene
Genes (8): ADAM12, ADAMTS2, MMP13, ADAMTS12, MMP2, TIMP1, MMP11, MMP23B

Column: v1.xml-Table_4-Gene
Genes (9): NOX4, LEPR, CPXM1, APOC1, ACADM, THRSP, GALNT5, AWAT2, CHST6
